Gene lists read by software from the paper's tables and supplementary files (Rummagene). Names were converted to human gene symbols, whatever the organism studied; row order is not kept.

Genes (28): ADAMTS14 ANKRD13B C1QL3 CEP295 CIROZ CTDSPL2 DCAF5 FGFR3 FN3K HELZ2 KDM6B KLHL32 LTV1 NAV2 NPTX1 PPIL4 PRKCB PROCA1 PRPF19 RTKN SFXN5 SYNPO2 TBCD TEX15 TMEFF2 TNXB UNC45A ZFHX3
Column: 12931_2019_Article_1222.nxml--Meta-analysis; 12931_2019_Article_1222.nxml--Gene_annotation
Caption: from our meta-analysis in never smokers were among these 462 previously identified CpG-sites (Table **5**)  Overview of CpG location, gene annotation, gene function and literature comparison of the top 36 CpG-sites of the meta analysisIntergenicLTV1KLHL32RTKNKIAA1731SYNPO2PRIC285C1orf127PRPF19NPTX1FN3KANKRD13BZFHX3FGFR3UNC45APPIL4NAV2DCAF5KDM6BTEX15PROCA1TMEFF2CTDSPL2PRKCBC1QL3TNXBSFXN5TBCDADAMTS14

Genes (8): FGFR3 KDM6B KLHL32 LTV1 PROCA1 SFXN5 TEX15 TNXB
Column: 12931_2019_Article_1222.nxml--Gene_annotation_CpG-site

Genes (9): ABAT ATP6V1G2 CYP26B1 GIT1 KLHL32 NUFIP2 SARAF SLC26A1 TMEM88
Column: 12931_2019_Article_1222.nxml--Gene_expression

Paper: PMC6889726
